Paper: PMC11392809
Source: Rummagene, which extracts columns of genes from supplementary tables. Genes are given as human symbols even where the study used another organism, and not in the table's order.

Column: 41556_2024_1464_MOESM4_ESM.xlsx-Figure_4-MCF7
Genes (7): ACSL4, ANKRD1, ELOVL5, FADS2, FASN, LLGL2, SCD
